Paper: PMC8740349
Source: Rummagene, which extracts columns of genes from supplementary tables. Genes are given as human symbols even where the study used another organism, and not in the table's order.

Column: 13045_2021_1223_MOESM3_ESM.doc-1-Antigens
Caption: in TNBC patient cohort (Fig. 1a, b, Additional file 1: Fig. S1, Additional file **3**)  Additional file 3: Supplementary Tables
Genes (8): CD4, SMAD3, GGT1, CD8A, GAPDH, CD9, CD14, HLF
